Paper: PMC7131892 (part 165 of 222)
Gene lists read by software from the paper's tables and supplementary files (Rummagene). Names were converted to human gene symbols, whatever the organism studied; row order is not kept.

Column: NIHMS1554664-supplement-Sup_DataSet_4.xlsx-GO_ALS_FB-Unnamed_323
Genes (6): FPR1, NIPA1, NR2F2, RAB8B, SLC24A3, VPS11

Column: NIHMS1554664-supplement-Sup_DataSet_4.xlsx-GO_ALS_FB-Unnamed_324
Genes (6): CNGB3, INSR, NPY2R, STXBP4, VPS28, ZFP36L1

Column: NIHMS1554664-supplement-Sup_DataSet_4.xlsx-GO_ALS_FB-Unnamed_325
Genes (6): APBB1, CDK5R2, NAPEPLD, RASA3, SLC30A1, UBE2L3

Column: NIHMS1554664-supplement-Sup_DataSet_4.xlsx-GO_ALS_FB-Unnamed_326
Genes (6): AP2M1, CLEC4E, DENND5B, MALT1, RXRA, TRDN

Column: NIHMS1554664-supplement-Sup_DataSet_4.xlsx-GO_ALS_FB-Unnamed_327
Genes (6): AZU1, CD300LG, MC4R, PPARA, SLC23A1, TPCN1

Column: NIHMS1554664-supplement-Sup_DataSet_4.xlsx-GO_ALS_FB-Unnamed_328
Genes (6): CYB561A3, EIF4EBP1, KCNS3, OR13F1, RASGRP1, TVP23A

Column: NIHMS1554664-supplement-Sup_DataSet_4.xlsx-GO_ALS_FB-Unnamed_329
Genes (6): KCNMB3, MOS, MT1X, NOD2, TPCN2, WNT7B

Column: NIHMS1554664-supplement-Sup_DataSet_4.xlsx-GO_ALS_FB-Unnamed_330
Genes (6): CCL19, CTSS, KCNG3, NPSR1, OR51E2, PAQR9

Column: NIHMS1554664-supplement-Sup_DataSet_4.xlsx-GO_ALS_FB-Unnamed_331
Genes (6): CLDN4, FPR3, FZD5, GRIK1, OXSR1, RAB8A

Column: NIHMS1554664-supplement-Sup_DataSet_4.xlsx-GO_ALS_FB-Unnamed_332
Genes (6): AKR1C3, ANTXR2, ATP13A5, CKS1B, MIDN, TMEM37

Column: NIHMS1554664-supplement-Sup_DataSet_4.xlsx-GO_ALS_FB-Unnamed_333
Genes (6): DTX3L, ESRRG, KCNK3, NLRP7, TMEM203, TNKS

Column: NIHMS1554664-supplement-Sup_DataSet_4.xlsx-GO_ALS_FB-Unnamed_334
Genes (6): CLN3, KCND3, LRPAP1, MAP3K11, RAB26, STRN3

Column: NIHMS1554664-supplement-Sup_DataSet_4.xlsx-GO_ALS_FB-Unnamed_335
Genes (6): DAG1, FZD9, RBPJ, SLC9B2, SLC9C1, SRC

Column: NIHMS1554664-supplement-Sup_DataSet_4.xlsx-GO_ALS_FB-Unnamed_336
Genes (6): ADAM9, CATSPER4, KANK2, MON1A, NIPAL4, SAA1

Column: NIHMS1554664-supplement-Sup_DataSet_4.xlsx-GO_ALS_FB-Unnamed_337
Genes (6): DDRGK1, ENHO, HMGB1, KCNK7, TLR3, ZNF622

Column: NIHMS1554664-supplement-Sup_DataSet_4.xlsx-GO_ALS_FB-Unnamed_338
Genes (6): CSPG4, KCNH6, LGALS9, NCOA6, RYR1, STEAP1

Column: NIHMS1554664-supplement-Sup_DataSet_4.xlsx-GO_ALS_FB-Unnamed_339
Genes (6): ATP2A1, CHMP4C, CHRNA9, CIMAP3, CPLX1, TAT

Column: NIHMS1554664-supplement-Sup_DataSet_4.xlsx-GO_ALS_FB-Unnamed_340
Genes (6): CTSB, IRS1, RORB, SLC30A10, SLC6A19, TLR6

Column: NIHMS1554664-supplement-Sup_DataSet_4.xlsx-GO_ALS_FB-Unnamed_341
Genes (6): ATP2A2, DEFA1, IL13, LEP, SLC39A10, TMEM184A

Column: NIHMS1554664-supplement-Sup_DataSet_4.xlsx-GO_ALS_FB-Unnamed_342
Genes (6): ANXA6, CATSPER1, DCSTAMP, FZD4, LBH, PYDC1

Column: NIHMS1554664-supplement-Sup_DataSet_4.xlsx-GO_ALS_FB-Unnamed_343
Genes (5): CHRNA7, HTT, NLGN2, PHB2, UBAP1

Column: NIHMS1554664-supplement-Sup_DataSet_4.xlsx-GO_ALS_FB-Unnamed_344
Genes (6): C5AR1, KCNE3, MAP3K19, MARCHF8, MYRIP, RBM14

Column: NIHMS1554664-supplement-Sup_DataSet_4.xlsx-GO_ALS_FB-Unnamed_345
Genes (6): ARF6, BDNF, CD14, DEFA3, MYO5A, ORAI3

Column: NIHMS1554664-supplement-Sup_DataSet_4.xlsx-GO_ALS_FB-Unnamed_346
Genes (6): AQP1, CDK5R1, ELANE, GRIN1, RET, SYT9

Column: NIHMS1554664-supplement-Sup_DataSet_4.xlsx-GO_ALS_FB-Unnamed_347
Genes (6): ERO1A, KCNS3, MUC20, PIP4P1, UGT1A1, ZDHHC13

Column: NIHMS1554664-supplement-Sup_DataSet_4.xlsx-GO_ALS_FB-Unnamed_348
Genes (6): AMN, BGLAP, FZD8, GPR27, PLCG2, SCN4B

Column: NIHMS1554664-supplement-Sup_DataSet_4.xlsx-GO_ALS_FB-Unnamed_349
Genes (6): DNAAF4, EPM2AIP1, KCNA3, KEL, PLA2G1B, RAB8B

Column: NIHMS1554664-supplement-Sup_DataSet_4.xlsx-GO_ALS_FB-Unnamed_350
Genes (6): AVPR1B, EGLN2, ERN1, HPS6, KCNA2, TRH

Column: NIHMS1554664-supplement-Sup_DataSet_4.xlsx-GO_ALS_FB-Unnamed_351
Genes (5): DYNAP, LPAR1, PLEKHF1, PRKCE, SLC25A22

Column: NIHMS1554664-supplement-Sup_DataSet_4.xlsx-GO_ALS_FB-Unnamed_352
Genes (5): ATOX1, B2M, JAGN1, NRXN1, PLN

Column: NIHMS1554664-supplement-Sup_DataSet_4.xlsx-GO_ALS_FB-Unnamed_353
Genes (5): F2, KCNJ10, KRT20, RYR2, VPS39

Column: NIHMS1554664-supplement-Sup_DataSet_4.xlsx-GO_ALS_FB-Unnamed_354
Genes (5): KCNG2, MAPK15, PDIA3, PPID, RYR3

Column: NIHMS1554664-supplement-Sup_DataSet_4.xlsx-GO_ALS_FB-Unnamed_355
Genes (5): F2R, FGG, SELENOT, SLC9A4, SNX20

Column: NIHMS1554664-supplement-Sup_DataSet_4.xlsx-GO_ALS_FB-Unnamed_356
Genes (5): FGA, KCNE1, PRKAG1, RAB8A, TGM2

Column: NIHMS1554664-supplement-Sup_DataSet_4.xlsx-GO_ALS_FB-Unnamed_357
Genes (5): CAPS2, CSF1R, FGB, NALF1, UBXN6

Column: NIHMS1554664-supplement-Sup_DataSet_4.xlsx-GO_ALS_FB-Unnamed_358
Genes (5): EPGN, GPR20, RILP, SCG2, SLC9A9

Column: NIHMS1554664-supplement-Sup_DataSet_4.xlsx-GO_ALS_FB-Unnamed_359
Genes (5): C1QTNF4, DAZAP2, KCNIP1, S1PR3, WDR81

Column: NIHMS1554664-supplement-Sup_DataSet_4.xlsx-GO_ALS_FB-Unnamed_360
Genes (5): C2CD2L, CD320, FIS1, KCNA4, TIPE3

Column: NIHMS1554664-supplement-Sup_DataSet_4.xlsx-GO_ALS_FB-Unnamed_361
Genes (5): IQGAP3, KCNJ14, LYN, RASGRP1, VPS37C

Column: NIHMS1554664-supplement-Sup_DataSet_4.xlsx-GO_ALS_FB-Unnamed_362
Genes (5): ADRA2C, CACNB4, CCL19, GRIN2B, RAB4A

Column: NIHMS1554664-supplement-Sup_DataSet_4.xlsx-GO_ALS_AB-intersection
Genes (202): ACSM3, ADIPOR2, AGK, AGPS, ALDH3B1, ALG6, ALKBH1, ALS2, ANKIB1, AP2B1, AP3D1, APOA5, AQR, ARHGAP44, ARHGAP5, ATP1A2, ATP2B4, ATXN3, BAD, BAIAP2L1, BCAR1, BRCA1, BTBD1, CACNA1G, CACNA2D2, CACNG3, CAMKK1, CAPN1, CAV1, CD209, CD274, CD38, CD59, CDKL3, CFLAR, CFTR, CHRNA3, CIAPIN1, CNTNAP1, COL9A2, COPZ2, COX15, CPB2, CREBBP, CRY1, CTNNA1, CTNS, CUL3, CX3CL1, CYP51A1, DCN, DDX11, DEPDC1, DERL2, DHRS9, DLG1, DPEP1, DPM1, DRC9, DVL2, ELAC2, ERCC1, ESR1, EXOC5, FBXW11, FGF9, FGFR2, FGR, FNIP2, FOXC1, GALC, GCK, GCLC, GCLM, GDE1, GGT5, GLI3, GNAI2, GUCA1A, HGF, HMOX1, HSPA5, HSPB6, IGF1, ISL1, ITGA3, ITGAL, KCNQ1, KCNQ2, KDM1A, KMT5B, KPNA3, LIMA1, LRP6, LSG1, MACROH2A2, MAD1L1, MAN2B2, MAPK3, MCUB, MED24, MEF2C, MEOX1, MIEF1, MLXIPL, MPO, MRE11, MTMR7, MUL1, MYO9A, MYOC, MYOM2, NDC1, NDUFAB1, NDUFAF7, NEDD4L, NOS2, NPC1L1, NPRL3, NR1H4, NSF, NUCKS1, OSBPL7, P2RX7, PAFAH1B1, PARP3, PAX7, PCM1, PDGFB, PFKP, PGM3, PIAS1, PIGU, PKM, PKP2, PLA2G10, PLAUR, PLEKHO1, PMAIP1, POLQ, POLR1A, PPARGC1A, PPP1R15A, PRKAR2B, PROM1, PRSS8, RAD51, RARB, REEP1, RHBDF1, RIPOR1, RNF14, RNF19A, RNF216, RPS20, RPUSD1, SAMD4A, SARM1, SCARB1, SEMA3F, SESN1, SIRT2, SKAP2, SLC22A16, SLC46A1, SLC4A1, SLC7A2, SLCO1A2, SOX8, SPAG9, SPI1, SRRT, ST3GAL1, ST3GAL6, STARD3NL, SYT7, TAC1, TACR2, TAS2R3, TFB1M, TFDP2, TFPI, THOC3, TIMP2, TMEM132A, TNC, TNPO3, TNRC6C, TPR, TRAPPC6A, TRIP11, TSPAN32, UBR2, UGGT2, UPF1, UPP2, VCL, WIZ, WNT16, YTHDC2, ZC3H3, ZRANB1

Column: NIHMS1554664-supplement-Sup_DataSet_4.xlsx-GO_ALS_AB-Unnamed_10
Genes (250): AASS, ABCB4, ABCC2, ACHE, ACOX3, ADAMTS6, ADD1, ADIPOR2, AGA, AK2, AKAP8L, ALAS1, ALDH3B1, ANGEL1, ANLN, AP2B1, APEX1, APOA4, APOA5, ARID4A, ASNS, ASPM, ATG5, ATP1A2, ATXN3, AXIN1, BAD, BAG1, BAIAP2L1, BAIAP3, BAZ1B, BBS4, BCAR1, BCLAF1, BIRC5, BOD1L1, BRCA1, BTBD7, CACNA1G, CACNA2D2, CACNG3, CALCRL, CAMK2A, CASR, CBR4, CCDC88C, CD36, CD38, CD4, CD74, CDC27, CDH17, CELF4, CETP, CFLAR, CLASP1, CLCA1, CLTCL1, CNOT3, COL5A3, CPB2, CREBBP, CTNS, CTSH, CX3CL1, CYBA, DAO, DERL2, DHX33, DKKL1, DLG1, DNAJB1, DNM2, DPEP1, DSG2, DSP, DVL2, ENO3, ERCC2, F7, FGFR2, FOXC1, FYN, GAB2, GABRA2, GAL, GBA2, GCK, GCKR, GFAP, GLI3, GNAS, GNB5, GRHL2, GUCA2B, HDAC4, HDAC9, HECW1, HGF, HHATL, HIPK2, HNRNPD, HSPA5, IBTK, IFIH1, IFT80, IGF1, ISL1, ITCH, ITGAL, KCNAB2, KCNQ1, KDM1A, KIF2A, KMT2E, KPNA3, KPNB1, LTBP1, LTF, LXN, MAN2B2, MAPK3, MAPK8IP2, MAPKAPK3, MAPKAPK5, MAZ, MED24, METAP2, MKS1, MLXIPL, MMP2, MPO, MPP4, MRE11, MRPS10, MSH2, MTMR7, MYLIP, MYO9A, MYOC, MYOM2, NDC1, NDE1, NDST1, NDUFAB1, NOS2, NPRL3, NR1H4, NRP1, NSF, NUDCD3, NUP133, NUTF2, OSBPL7, OVGP1, P2RX7, PAFAH1B1, PARP9, PDGFB, PDK2, PFN2, PGLYRP1, PIGU, PKD1, PKM, PKP2, PLA2G10, PLA2G3, PLAT, PLLP, PMAIP1, POLDIP2, POLR3B, PPARGC1A, PPM1A, PRKAR2B, PROM1, PRSS3, PSD, PSMA2, PSMC6, PTPN22, PTPRS, PTRH2, RAB10, RAB7A, RARB, RDH8, REST, RETREG1, RNF10, RNF14, RNF19A, RPS20, RPUSD1, RTN4R, SART3, SBNO2, SCIN, SEC62, SEH1L, SELE, SFRP1, SIRT1, SIRT2, SLC11A1, SLC4A1, SLC4A7, SLCO4A1, SOS2, SPAST, SPI1, SPO11, SRF, SRRT, ST3GAL1, STARD3NL, SYCP2L, SYNGR1, TARBP1, TAS2R4, TCF15, TCF7, TFAP4, TIMP3, TMED2, TNFRSF1A, TNIP3, TOMM22, TP53BP1, TRAF3IP2, TSR3, TYMP, TYROBP, UFD1, UGGT2, UPF1, UQCC1, VAMP3, VCAN, VCL, VTA1, WASL, WDR1, WNK1, YIPF1, YWHAG, YWHAQ, ZCCHC8, ZMYND10

Column: NIHMS1554664-supplement-Sup_DataSet_4.xlsx-GO_ALS_AB-Unnamed_11
Genes (279): ABCC2, ABHD4, ACTN2, ACTN4, ADIPOR1, AGA, AGK, AHCY, AK6, AKAP8L, AKR1B1, ALAS1, ALDH5A1, ALDOA, ANLN, APOA4, APOC3, AQP3, ARHGAP28, ARHGAP44, ARID4B, ASB4, ASPM, ATG5, ATP2B4, BAIAP2L1, BIRC5, BTBD7, BUD23, C9orf72, CA6, CACNA2D2, CAMK2B, CASP8, CAV1, CAV2, CCR7, CD59, CD74, CDC23, CDK13, CENPT, CIAPIN1, CLCA4, CLTC, CNOT2, COL16A1, CPEB3, CREBBP, CRISPLD2, CTNNA1, CTNS, CTSH, CX3CL1, CXCL12, CYBA, CYFIP2, CYP24A1, CYP46A1, DCN, DDX11, DDX20, DEFB127, DEPDC5, DERL2, DHX58, DLG1, DMC1, DNAJC7, DNM2, DRD4, DTNBP1, DVL2, DYNC1I2, EDN1, ENO1, EP300, ERCC2, ERP44, ESR1, ESYT2, EXOC2, F7, FCGR2B, FERMT2, FETUB, FGF10, FGF9, FMO1, FMO4, FOXC1, FSCN1, FSTL4, GABRA1, GABRG1, GALC, GALK1, GDAP1, GFAP, GGT5, GIPR, GLI2, GNB5, GNPNAT1, GOLGA5, GPAM, GPI, GSS, GTSE1, GUCA1B, HCK, HDAC9, HES1, HGF, HIP1, HOXA5, HRG, HSPA4, HSPA5, HSPB1, IBTK, ICA1, IER5, IFNK, IGF1, IMPG2, INSL4, IPO11, ISL1, ITCH, ITGA3, JADE2, KCNQ1, KCNQ2, KIF22, KMT2E, KPNA1, KPNB1, LARS2, LEO1, LIMA1, LRP6, LTBP1, LTF, MAP1LC3A, MAPK8IP2, MAPKAPK5, MCL1, MEF2C, MEOX1, METTL13, MLH1, MNAT1, MOV10L1, MRPS35, MTA3, MTG2, MTREX, MX1, MYLIP, MYLK, MYO9A, MYOC, NCK2, NCOA1, NDC1, NDST1, NDUFAB1, NEDD4L, NEO1, NOS2, NPC1L1, NPR3, NPRL3, NR1H4, NSF, NTN1, NUP133, NUP50, OAS3, P2RX7, PAF1, PAFAH1B1, PARP3, PARP4, PDCD10, PDCD2, PDK4, PFN2, PGLYRP1, PHF20, PIAS1, PICALM, PIGQ, PLOD3, PLTP, PMAIP1, PMF1, PNPLA6, POLA2, PPARGC1A, PPL, PPM1B, PPP1R15A, PPP2R1A, PRODH, PSD, PSEN1, PSMC1, PTCD2, PTGES3, PTPN22, RAB10, RAB18, RAD51, RB1CC1, RBFOX2, RDH10, RHBDF1, RNF14, RNF19B, RPL18, RPS20, RTN4, RTN4R, SCARB1, SEC23A, SEH1L, SELE, SH3BP2, SH3RF1, SIRT2, SIX4, SLC12A2, SLC15A1, SLC46A1, SLC4A8, SLC75A1, SLCO1B3, SLURP1, SNAI2, SNAPC1, SNTA1, SPRTN, SRI, ST6GALNAC1, STARD3NL, SYNDIG1, SYNE2, TAC1, TDP1, TEAD2, TFB1M, TFPI, TGFB1, THOC1, TRAF3, TRPM5, TRPM7, TUBG2, TULP3, UBR2, UNC93B1, UPF1, USF1, USP48, VCAN, VCL, VDR, VPS35, WAPL, WFS1, WIPI2, XPNPEP1, XRCC1, XRN1, YWHAG, YWHAQ, ZNF207

Column: NIHMS1554664-supplement-Sup_DataSet_4.xlsx-GO_ALS_AB-Unnamed_12
Genes (276): ABCA7, ABCC2, ABHD17B, ACHE, ACTN2, ACTN4, ADCY5, ADIPOR2, AGK, AGO1, AGPS, AK1, AKT1, ALDH18A1, AP1M1, AP3D1, APEX1, APOA1, APOC3, ARHGAP5, ARHGEF10L, ASNS, ATP1A2, ATP2B4, AXIN1, BCL2, BCL2L10, BMP2, BMP7, BNIP3, BYSL, C9orf72, CAND1, CAPN1, CASP8, CASR, CAV1, CCL26, CD38, CDHR2, CDK5RAP1, CELSR1, CHRNA3, CLCA1, CLDN18, CLTC, CNTN2, COL9A3, CORO1A, CPB2, CPEB1, CPT1A, CREB3L3, CREBBP, CRKL, CRLF1, CRLS1, CS, CSTA, CTNS, CTSA, CTSH, CX3CL1, CYBA, CYFIP2, CYLD, CYP46A1, DDX20, DGKA, DHX33, DIMT1, DLG1, DNAJA2, DNAJB1, DNAJC7, DNM2, DRD4, DSP, DUSP1, EDEM2, EDN1, EGFR, EGR2, EHD3, ELMOD3, EPS15, ERCC1, ERCC8, EVC, EXOC8, FBLN1, FCGR2B, FGF10, FGFR1, FGFR2, FLT3LG, FOXC1, FOXF1, FYN, GABRA1, GABRG3, GAL3ST1, GALC, GFAP, GLG1, GLRB, GNPDA1, GPC1, GPI, GTF3C1, GYS2, H2AZ2, HDAC4, HES1, HGF, HMG20B, HOMER2, HOXA7, HPN, HPSE, HSPA5, IFIH1, IFT80, IGSF9, ING3, INPP5A, IRAK2, ISL1, ITGA8, ITPKB, JARID2, KCNAB2, KCNH2, KCNK2, KHK, KICS2, KIF1B, KITLG, KLC3, KPNA1, KPNA4, KPNB1, LIPG, LNPEP, LRRC15, MAP4, MAP4K3, MAPK3, MARCHF6, MARK2, MBOAT7, MED24, MEF2C, METTL1, METTL18, MIS12, MKNK2, MLC1, MRE11, MRPS24, MTA3, MUSK, MYH7B, MYLK, NCAPD2, NDE1, NDST1, NLRP12, NR1H3, NR1H4, NRP1, NTRK2, NUCKS1, NUP160, OPN4, OXCT1, P2RX7, PABPC1, PAEP, PAFAH1B1, PAIP2B, PARP12, PAX6, PDE4A, PDGFB, PDK4, PHF20, PIAS1, PKD1, PKM, PKN2, PKP2, PLA2G10, PLA2G4C, PLAUR, PNKD, POLR2B, PPARGC1A, PRDM1, PRDM11, PROM2, PRPF31, PRRX1, PSEN1, PTPN22, PTPRN, PYCARD, RAB21, RAB32, RAB5C, RAD51C, RAN, REEP2, RNF14, RNF19A, RNF41, RORA, RPS6KA2, RTN4R, SAMD4A, SARS1, SCN4A, SCYL2, SEC16A, SEC23B, SEC61A1, SEH1L, SELPLG, SEMA5B, SERPING1, SIRT6, SLC46A1, SLC4A4, SLC66A1, SLC9A1, SLCO1B1, SLCO1B3, SMC1B, SOCS2, SPI1, SPO11, SQLE, SRF, STAG3, STAT3, SYT7, TACR2, TBP, TBXA2R, TERF2, TFCP2L1, TGFB1, THOC1, TIMP3, TK1, TMED2, TMEM38A, TNC, TNIP1, TNN, TOMM22, TRIP11, TRPC7, TULP3, UBE3C, USP10, VCL, VTA1, WDR59, WFS1, WHRN, XPO1, YY1, ZC3H3, ZDHHC6, ZMYM2

Column: NIHMS1554664-supplement-Sup_DataSet_4.xlsx-GO_ALS_AB-Unnamed_13
Genes (287): ABCB6, ABCC8, ACACB, ACD, ACSM3, ADIPOR1, AIPL1, ALG5, ANK1, AP3D1, APEX1, APOA1, APOA4, ARID4B, ASIC2, ASNS, ATP6V0A1, ATP8A2, AURKB, AXIN1, AXL, BAMBI, BAZ1B, BCL2, BMP2, BMP4, BMPR1A, BNIP3, BRCA1, C1QBP, CACNB1, CALCR, CALCRL, CAMSAP3, CAPN1, CAPZB, CCN5, CCNA1, CD2, CHADL, CHKA, CLINT1, CLTC, CNP, COL1A1, COMT, CST1, CTBS, CTNNA1, CTNNA2, CTSH, CTTN, CX3CL1, CYBA, CYGB, DAO, DAZL, DCP2, DHRS2, DNAJB1, DNAJB6, DNM1, DNM2, DOT1L, DRC9, DSC2, EDN1, EGFR, EHD3, ELL, ENG, ENO1, EP300, EPS15, ERCC1, ERCC2, ERP44, ESR1, ESRP2, EXOC1, EXOC4, EZR, F7, FBXW7, FCGR2B, FECH, FGB, FGF10, FGF9, FGFR2, FOXO3, G6PC2, GABRA5, GAL, GCK, GLI3, GLRX2, GORAB, GOSR2, GPAM, GPATCH1, GPC1, GPR18, GPX3, GRHL2, GSDMD, GSK3B, GUCA1B, HACE1, HAP1, HDAC4, HHAT, HIP1, HMG20B, HOMER2, HPN, HPSE, HSPA6, IDE, IGF1, ING3, ISL1, ITCH, ITGA8, JAG2, KCNK2, KCNQ2, KIF20A, KIF22, KIF2A, KPNA3, KPNA5, LEP, LGMN, LMAN1, LMO3, LPCAT3, LRP6, LRRC7, LTF, LYZ, MACROH2A1, MAP3K9, MAPK3, MAPT, MAVS, MED24, MEF2C, METTL1, MLXIPL, MOBP, MPO, MRPS34, MSMO1, MX2, MYH11, MYLIP, MYLK, MYLK2, MYOC, NDC1, NDRG2, NHERF1, NHERF2, NPRL3, NR0B2, NR1H3, NR1H4, NRCAM, NSF, NSUN4, NTHL1, NTN1, NUP153, NUP160, NUP93, OGDH, OVGP1, P2RX7, PAF1, PAFAH1B1, PALM, PAX7, PCNA, PDE8A, PFKL, PIGV, PKP2, PLA2G10, PLAGL2, PLEKHA1, PMAIP1, POLR1G, POLR2E, POLR3K, PPARGC1A, PPIE, PPM1B, PRKAA1, PRKN, PSEN1, PTGER3, PTGIS, PTPN22, PUM3, PYCARD, RAB21, RAD51C, RARA, RARB, RASGRF1, RDH5, RECK, RIF1, RNF114, RNF19A, RNF216, RNF4, RPGRIP1, RPL18, RPL26L1, RPL31, RTN4, RTN4R, SATB1, SCARB1, SDF4, SEC63, SELE, SELP, SERAC1, SESN1, SH3D19, SH3RF2, SIRT2, SIRT6, SIX1, SLC11A1, SLC22A7, SLC35H1, SLC38A7, SLC4A11, SLCO1B1, SMOX, SNTA1, SNX1, SOAT1, SPDL1, SPEN, SPTLC1, SRCAP, SRF, STAG3, STAP1, STH, SUN1, SYT7, TACR2, TBK1, TBP, TBPL1, TCP11, TESC, TFB1M, TGFB2, THOC1, TM9SF4, TNFRSF1A, TOR1B, TRIP13, TRIT1, TSPAN17, UGGT2, USF1, USP5, VMP1, VPS35, WAPL, WASL, WFS1, WNK1, XBP1, YWHAG, YWHAH, ZC3H7B, ZFAT, ZNF639

Column: NIHMS1554664-supplement-Sup_DataSet_4.xlsx-GO_ALS_AB-Unnamed_14
Genes (272): ABCC1, ABCC2, ABCD3, ACHE, AEBP1, AIPL1, AKAP8L, ALX4, AP3D1, AP3M2, APOA4, APOC3, APOE, ARHGAP27, ARRB1, ATG5, ATP1A2, ATRAID, AXIN1, BCL2, BIRC5, BMP2, BMP5, BNIP3, BRCA1, CA9, CADPS2, CAV1, CAV2, CAV3, CCL25, CCNB1IP1, CD209, CENPA, CERS4, CHRNA3, CLTA, CLTB, CLTC, CNP, COL12A1, COL1A1, CPB2, CPEB1, CPN1, CREB1, CRY1, CTSA, CTSG, CTTN, DERL2, DGAT2, DNM2, DPYSL2, DSC3, DSP, DTNBP1, EDN1, EDNRB, EEF1A2, EEF2K, EFTUD2, ELAVL1, EMG1, ENO3, EPB41L3, ERCC8, EVC, EXOC6, EZR, F7, FBXW7, FCN1, FERMT2, FGF10, FGF20, FGF9, FGFR2, FKBP8, FOXF1, FXN, G6PC2, GAL, GCLM, GLRA1, GNAS, GP1BA, GPI, GPLD1, GRB10, HAMP, HAND1, HDAC4, HDAC9, HGF, HIPK2, HOMER3, HOXA3, HPN, HSP90AA1, HSP90AB1, HYAL2, IFT74, IGF1, IL12B, IL20RA, IREB2, ITCH, KARS1, KAT6A, KCNAB2, KCNH4, KCNN2, KCNQ1, KICS2, KIF13B, KIF20A, KIF22, KIF3C, KLC1, KMO, KPNA4, KPNA6, KPNB1, LEP, LEPROTL1, LRP6, LTF, MAN2B1, MAPK3, MAPK8IP2, MAPT, MATK, MED24, MEF2A, MEF2C, METTL24, MGLL, MMP24, MOBP, MOV10L1, MRPS10, MRPS27, MSH2, MSH6, MYBPC2, MYL2, MYO9A, NAGK, NCAPH2, NCKIPSD, NDST1, NEDD4, NEDD4L, NOP58, NOS1, NOS2, NPC1L1, NPRL3, NR1H3, NR1H4, NRP1, NRXN2, NUCB2, NUP58, OPA1, OVOL2, P2RX7, PAF1, PCK1, PCSK5, PDE6B, PDK2, PDS5B, PER1, PFKM, PIAS1, PKM, PLA2G4A, PLD1, PLPP1, PMAIP1, POLA2, POLR3H, POLR3K, PPARGC1A, PPP1R15A, PPT1, PRKCG, PRMT2, PTGES3, PTPN22, PYCARD, RAB38, RAB3GAP1, RAB5C, RAD51C, RAN, RANBP9, RARA, RBM19, RDH16, RELA, RETREG1, REXO2, RFX6, RHOT1, RNF138, RNF41, RPS5, RSAD2, RTP1, SCARB1, SCARF1, SCFD1, SEC24A, SFRP1, SH3YL1, SHANK2, SIRT1, SIRT2, SIRT4, SIX4, SLC1A3, SLC22A7, SLC26A3, SLC2A8, SLC4A7, SLC5A7, SLC75A1, SLCO2B1, SMARCA4, SMARCD1, SMARCE1, SNX1, SOAT1, SRF, SRI, ST3GAL6, STK24, TBPL1, TCF15, TCP11, TENT2, TFAP2A, TGFB1, TIMELESS, TMBIM6, TMEM33, TNC, TNIP1, TOR1A, TPR, TRIM56, TRIT1, TRPM5, TYR, UBA5, UFD1, UGCG, USP28, USP35, VCAN, VCL, WASL, WDR24, WFIKKN1, WHRN, XAB2, YY1, ZNF207, ZRANB3

Column: NIHMS1554664-supplement-Sup_DataSet_4.xlsx-GO_ALS_AB-Unnamed_15
Genes (276): ABLIM1, ACP5, ADCY5, ADGRF5, ALDOC, ALG8, AMPD1, APH1A, APOA1, APOA2, APOA5, AQP9, ASXL1, ATG14, B4GALT3, BAZ1B, BCAR1, BICD1, BNIP3, BRCA1, BST2, BTBD1, BTBD8, C5AR2, CACNA2D2, CALHM1, CAMKK2, CAPG, CAPN3, CASR, CAV1, CCNT1, CHCHD4, CHGA, CHIT1, CHRNA3, CNOT4, CNP, CNTN2, COL19A1, COL2A1, COL9A1, COMT, COQ6, CPEB1, CPEB2, CPEB3, CPOX, CTSA, CTSB, CTSH, DBF4B, DCN, DCT, DGAT2, DMXL2, DNAJA1, DNAJB1, DNM2, DNMT1, DROSHA, DSC1, DUSP1, EGR2, ELAC2, ENO1, ERCC8, ESR1, EXOC4, FANCD2, FDFT1, FECH, FGF10, FGF4, FGF9, FGFR3, FOXA2, FOXC1, FSTL3, FZR1, GAR1, GATB, GBA2, GBF1, GGT7, GLI3, GNB1, GNE, GRIN3B, HAVCR2, HDAC4, HGF, HIP1, HNRNPA2B1, HOXA5, HRH3, HSP90AA1, IER3IP1, IL2RA, IL4R, ING2, INPP5A, ISL1, ITCH, ITGAV, JADE2, KCNAB2, KCNJ5, KCNK2, KCNK6, KCNQ2, KIF1A, KIF9, KLC1, KLC3, KPNA2, KPNA5, KRAS, LAMB1, LEO1, LGMN, LHX2, LMAN1, LRP1, LRP6, MAL, MAN1A1, MAP4, MAPK9, MAPT, MARCHF6, MARK2, MARK3, MED24, METTL16, MRPS33, MSH2, MTMR2, MTTP, MYH3, MYH7, MYL2, NAGPA, NCAPD2, NCDN, NCK2, NCOA1, NEIL1, NHERF1, NNT, NOLC1, NR1H4, NRP1, NSUN4, NTN4, NUP133, NUP160, NUP98, OPA1, OXT, PARP4, PAX6, PCNA, PDCD10, PDLIM1, PFN2, PHOX2A, PI4K2B, PKN1, PLA2G2D, PLA2G3, PLAT, PLD1, PLLP, POFUT1, POLR3B, POU4F1, PPARGC1A, PPIE, PPIL2, PPM1A, PRKCG, PRKN, PRODH, PSMD7, PTPN6, PTPRS, PYDC2, RAB21, RABEP1, RALB, RALBP1, RANGRF, RBM46, REC8, RECQL5, REEP5, REN, RFTN1, RNF125, RNF14, RNF19A, RORA, RPL6, RTN4, RUFY3, SCN1B, SCN5A, SDR9C7, SEC23A, SEC61A1, SEC63, SEH1L, SESN3, SFRP1, SH2D3A, SHANK2, SHISA7, SHOC2, SIRT2, SLC11A2, SLC26A3, SLC27A5, SLC4A9, SLC9A1, SLCO2B1, SLCO5A1, SMAD7, SMARCA4, SMARCD1, SMOX, SMPD3, SNW1, SNX1, SOX11, SPDL1, SPIRE1, SPNS3, SPPL2C, SRCAP, SYT1, SYT7, TAF12, TARBP1, TBK1, TBP, TBX15, TBX6, TGFB1, THOC3, THOC5, TINF2, TMEM38A, TNC, TNP1, TOMM40, TP53BP1, TP63, TRIM28, TRIM32, TRIP11, TRPM5, TUBD1, TYMP, UBE2B, UBE3C, USP6, VIL1, WASL, WNT1, XBP1, XPNPEP1, XRCC3, YOD1, YTHDC2, YWHAG

Column: NIHMS1554664-supplement-Sup_DataSet_4.xlsx-GO_ALS_AB-Unnamed_16
Genes (266): AASS, ABCC2, ABCG1, ACD, ACOD1, ACP5, ACSBG1, AGR2, AKT1, APOA1, APOA4, APOA5, APOE, ARMS2, ARSA, ASB1, ASNS, ATP6V0A1, ATXN3, BAIAP3, BET1, BMP4, BMP7, BNIP3, BUD23, CANX, CAV1, CCN1, CCNB1IP1, CDH1, CEP104, CHKA, CHRNA3, CLCN3, CLTC, CNP, COL7A1, COMT, CPOX, CPZ, CRAMP1, CRISPLD2, CRY2, CTCF, CTNNA1, CTSH, CYBA, DAO, DGAT2, DLG1, DLG4, DLST, DNAJB14, DNAJC7, DRD4, DSG2, DTNBP1, DYNLL1, DYRK4, ECPAS, EDN1, EGR2, EIF4EBP2, ELMOD3, ELOVL5, EP300, ERO1B, ESR1, ETS1, FASTKD2, FBH1, FBXW7, FCN1, FCRL2, FGF10, FGF18, FGFR1, FGFR2, FLG, FLOT2, FLT4, FNTA, FOXA2, FRY, FZD3, GATB, GBX1, GCN1, GHSR, GOPC, GTF2B, HIP1, HNRNPD, HOXA5, HSPA5, IGF2BP1, IKZF2, IL10, IL6R, ISL1, ITGAV, IVNS1ABP, KAT2A, KAT6A, KCNQ1, KCNQ2, KIF20A, KIF3C, KIF5A, KPNA1, KPNA2, KPNA3, KPNA7, KRT18, LARGE1, LEP, LRCH1, LTBR, MAN2A1, MAPKAPK3, MATR3, MBD3, MEF2C, MEIOC, MEN1, METTL25B, MGARP, MIB1, MLH3, MRPS18A, MRPS35, MSH3, MT3, MVP, MYDGF, MYH10, MYH7B, NAV2, NCOR2, NDUFB7, NEDD4L, NFYC, NGF, NLE1, NLRP2, NMT2, NODAL, NOS1, NOS1AP, NOTCH3, NPR2, NRP1, NTRK2, NTSR1, NUCB1, NUP133, OPA1, OSBPL3, P2RX1, P2RX7, PAFAH1B3, PARP16, PARP4, PAX2, PDE6C, PDGFB, PDGFRB, PFKFB3, PIGB, PIGS, PIK3AP1, PIK3R1, PIK3R2, PLA2G10, PLBD1, POGLUT1, POLB, PPM1B, PPP2R1A, PPP5C, PRKACB, PRM2, PSEN1, PTPN22, RAB34, RAB3GAP1, RAD51, RANBP1, RANGRF, RARB, RBM22, REST, RIGI, RNF13, RNF166, RNF216, RNF41, RORA, RPL18, RPLP0, RPS6KB1, RRAGA, RTN4, RTP1, SCMH1, SCN1B, SDR16C5, SEC23B, SEC61B, SEPTIN2, SH3GL3, SIRT1, SIX4, SLC11A2, SLC3A2, SLC4A3, SLCO1C1, SLCO5A1, SLIT2, SMAD7, SNAI2, SPACA1, SPI1, SPPL2C, SRF, SRI, ST6GALNAC6, STX1A, SUFU, TAB1, TAF1L, TCF3, TGFB1, TIMP2, TIMP3, TLL2, TMEM161A, TMEM38A, TMOD3, TNC, TNFRSF1B, TNNT1, TP53, TPI1, TRAIP, TRIB2, TRIM32, TRMT11, TRPM4, UBR2, UFL1, UNC13D, UNG, USP10, USP37, VAMP3, VMA12, WASL, WHRN, XRN1, YAP1, ZC3H11A, ZC3HAV1, ZNF639, ZNF675, ZPR1

Column: NIHMS1554664-supplement-Sup_DataSet_4.xlsx-GO_ALS_AB-Unnamed_17
Genes (261): ACSL5, ACTN2, ACTN4, ADAMTS12, ADCYAP1R1, ADD1, AGMAT, AGXT2, ALDOB, APOA1, APOA2, APOA4, APOC1, APOL1, ARID5A, ART4, ATP2B4, AVP, B3GALT2, BAMBI, BAZ2A, BCAR3, BCL6, BFAR, BPNT2, BRCA1, C9orf72, CAD, CALCRL, CAMK1, CAT, CCN3, CD2, CD4, CDC25B, CDK9, CELF1, CETP, CHIA, CHRNA3, CHRNB4, CLEC16A, CLEC4M, CNN3, CNP, COL1A1, COL21A1, COL9A2, COMT, CTDSPL, CTSH, CUL1, CYBA, DDHD2, DDX5, DGKA, DHRS7C, DLG1, DNAJB1, DNAJC7, DOCK2, DSC2, DYNLL1, EDN1, ENPEP, EOMES, EP300, ERCC1, ERCC2, ERLIN1, EXOC8, EZH2, FBXW11, FCN1, FCRL3, FERMT1, FGF12, FGF4, FOXC1, FOXP1, FSTL4, FXN, GALNT3, GCM1, GCN1, GIPC1, GLG1, GLI1, GLP2R, GORAB, GPAM, GPSM2, GRB10, GRIK2, GYG1, GZMA, HAND1, HDAC4, HES3, HMGB2, HMOX1, HOMER3, HOOK3, HP1BP3, HSPA5, IDI1, IGSF9, JARID2, KAT8, KCNH4, KCNQ1, KCNQ2, KCNT1, KDELR1, KIF18B, KPNA4, KPNA7, LARS2, LCAT, LEF1, LFNG, LGMN, LNPK, LRP1, LRP5, LSG1, LYZL1, MAGI3, MARCO, MED1, MEF2C, METAP2, MIOX, MRPS24, MRPS31, MSH4, MTHFD1, MTRR, MTTP, MYBL1, MYO3A, MYOM1, NAB2, NCLN, NCOA1, NDE1, NDRG1, NFE2L1, NLRP2, NME4, NR1H3, NRP1, NSG1, NUP153, ODC1, OGG1, OPRK1, OVGP1, OXT, P2RX7, P3H4, PARK7, PARN, PARP9, PDCD10, PDCD2, PDRG1, PHF20, PHLDB2, PI4K2A, PIAS1, PICK1, PKP4, PLA2G10, PLA2G12A, PLA2G3, PLEKHM1, PMAIP1, POLR3GL, PPARGC1A, PPP2R1A, PPP6R1, PRPF3, PTCD2, PTK7, PTPRN, PYCARD, RAB3A, RANGAP1, RBKS, RDH10, RETREG1, RFX6, RHOT2, RIOK2, RIPK2, RIPOR1, RNF19A, RPL3, RTP2, RUFY3, SAR1A, SCARB1, SDF4, SEC13, SEC31A, SF3B2, SH3D19, SHC1, SIRT2, SIRT4, SIRT6, SIX1, SLC11A2, SLC15A3, SLC22A14, SLC22A7, SLC35H1, SLCO1C1, SMAD3, SMARCE1, SNAI2, SNAP25, SNX9, SPACA3, SPIRE1, SPOCK1, SRF, ST6GALNAC1, ST8SIA4, STARD3, STAT3, STXBP6, TAB1, TBK1, TCIRG1, TESC, TFAP2B, TFAP4, TFB2M, TGFB1, TGFB3, TGFBR1, THRA, THUMPD1, TIMM21, TIMP2, TNRC6A, TOR1A, TRIM58, TRMT11, TSFM, UNK, USP20, VDR, WFIKKN1, XRCC1, YWHAE, YWHAG, ZFAT, ZMYND11

Column: NIHMS1554664-supplement-Sup_DataSet_4.xlsx-GO_ALS_AB-Unnamed_18
Genes (260): ABCA5, ACO1, ACOX3, ACTA1, ACTN2, ADAM15, ADAM19, ADH1A, AGMAT, AKR1B1, ALG10B, ANK2, ANXA6, AP4E1, APEX1, APOA1, APOB, ARHGAP27, ARID4A, ARIH1, ASAH1, ASS1, ATG5, ATP1B2, AVP, AXIN1, AXIN2, BAZ2A, BET1, BLVRB, BMP4, BTBD18, CA11, CAPZB, CAV2, CCDC47, CD36, CEP55, CERS4, CHCHD2, CHD1, CHST4, CITED2, CLASP1, CLSTN3, CNTNAP1, COL5A1, COMT, CPS1, CRK, CRKL, CTNNA1, CUL3, CYP19A1, DLG1, DNAJA1, DRAXIN, DROSHA, EDEM2, EDEM3, EGF, EIF4B, ELP1, ENO1, EPCAM, ERCC2, EXOC3L1, FASTKD3, FBXW7, FCGR2B, FGF1, FGF9, FGFR1, FGFR2, FGFR4, FGG, FLNC, FOXC1, FOXO3, FYN, GAA, GAK, GBA2, GCM2, GIPR, GPR18, GPR68, GSDMD, GSKIP, GSPT1, GSTZ1, H3-3B, H6PD, HBA2, HDAC4, HES5, HGF, HIP1, HMG20B, HMOX1, HNRNPC, HOXA1, HOXB2, HSPB1, IDE, IFT80, IL18RAP, IL33R, ITCH, ITGA6, ITPKA, KAT2A, KAT2B, KCNH2, KCNJ5, KCNK2, KIF13B, KIF1A, KIF3B, KLF6, KPNA4, LAG3, LCE2B, LEF1, LHB, LIMA1, LNPEP, MAEL, MAP2K6, MAPT, MECOM, MOB4, MRE11, MSH6, MSR1, MYLK2, NCDN, NCOA6, NDC1, NEDD4L, NFE2L2, NPC1, NPEPPS, NPPC, NQO2, NR1H3, NR1H4, NSG2, NTSR1, NUDC, NUP54, OPA1, OPTN, OTUD3, OVGP1, OXT, P2RX7, PABPC1, PARK7, PARP6, PDGFB, PF4, PFKL, PICALM, PIK3R1, PINK1, PKM, PLA2G3, PLA2G5, PLAT, PLXNB1, PMAIP1, POLR1A, POMK, PPM1A, PRDX5, PRKAR1A, PRKCD, PRKCH, PRRX1, PSD, PSEN1, RAD51C, RELA, RELB, REST, RNF14, RNF19A, RNF41, RPLP0, RPS19, RPS6KB1, RTN4, SAMD4B, SAMTOR, SCNN1A, SCT, SEC24B, SHPRH, SIX1, SLAMF1, SLC19A2, SLC22A14, SLC22A8, SLC25A17, SLC4A10, SLC9A1, SMAD7, SMC3, SMNDC1, SOAT2, SREBF1, SRF, ST3GAL5, STAT3, STK17B, STRA6, STX17, STX7, SUFU, SULT2B1, SYNE2, SYTL1, TAF4, TAOK2, TERF1, TFAP2B, TGFB1, THUMPD1, TIMP4, TMEM38B, TNFRSF1B, TNIP2, TOMM40, TP53, TP73, TPR, TRIM37, TRPM7, UMPS, UNC13D, USP5, VIL1, VMA12, WAPL, WDR48, WFS1, WHAMM, WHRN, WNT2B, WNT3A, WRAP53, WRN, XBP1, YY1, ZC3H14, ZFYVE16, ZFYVE27, ZMYND8, ZNF365

Column: NIHMS1554664-supplement-Sup_DataSet_4.xlsx-GO_ALS_AB-Unnamed_19
Genes (249): ABCB11, ABTB2, ACADVL, ACTN4, ADA2, ADARB1, AHCTF1, AKAP8, AKR1C3, AKT1, AKT2, ALDOA, AMD1, APOA2, APOE, ARSA, ASAH1, ATP2C2, AXL, B3GALT1, B4GALT6, BAX, BUD23, C7, C9orf72, CACNA1C, CACTIN, CAMTA2, CAPN3, CAV1, CCL2, CCN1, CD59, CDC42EP1, CDKN1B, CDX2, CETP, CLDN18, CNIH3, COG3, COIL, COL27A1, COL4A2, COL4A3, CPN1, CTSH, CTSL, CYFIP2, DAAM1, DEFB126, DGAT1, DGLUCY, DIMT1, DLG2, DNAJB11, DNAJC7, DOCK2, DPYSL2, DTNBP1, EDN1, EMILIN1, ENTPD5, EP300, ERBB3, ESR1, ESYT1, EXOC3, F2RL3, FANCD2, FBXL4, FBXO5, FGFR3, FOS, FOXA1, FOXO3, GBF1, GEN1, GID8, GNE, GNMT, GORAB, GPHRA, GTF2B, GTSE1, HAO1, HBG2, HCK, HDAC1, HMCN1, HMOX1, HPN, HRH2, HSPA5, IARS2, ICE2, IFIH1, IFNK, IGF2, IL10, IL4R, IVL, JADE2, JUN, KAT2A, KCNA1, KCNJ2, KCNK16, KIF3B, KLC3, KLHL42, KPNA5, LEF1, LGMN, LRP1, LRPPRC, LTBP1, LYZ, LZTS1, MAD2L2, MADCAM1, MALL, MAN1C1, MAN2B1, MAP1S, MAPK6, MAPK9, MAPKAPK3, MAPT, MAVS, MDH2, MEF2A, METTL15, MFN1, MIOS, MMACHC, MMP2, MSH2, MVP, MYD88, MYH11, MYH3, MYLK3, NAA40, NANOS1, NCAPD2, NDUFS1, NEBL, NIBAN2, NLRP2, NOD1, NOS1, NPRL3, NRP1, NSF, NTSR1, NUCKS1, NUP37, NUP93, OSR2, OXT, PARD6A, PDC, PDGFB, PDPN, PERP, PIAS1, PIGU, PKP2, PLA2G4A, PLAAT4, PLCB4, PLEKHM1, PLOD1, PLS1, POGLUT1, PPARGC1A, PPP2R1A, PRKCI, PRMT2, PROM2, PRR4, PRRX1, PTGIS, PTK7, RAB27B, RAD51C, RBX1, RDH10, RELA, REST, RET, RIOK2, RNF10, RNF14, RNPEPL1, RORA, RPL18, RPS12, RPS3, RPS5, RTN4R, SCYL2, SEC61A1, SF3A1, SFRP1, SH2D6, SIRT1, SIRT2, SIRT4, SIRT5, SLC12A2, SLC1A3, SLC22A14, SLC22A8, SLC22A9, SLF1, SMARCAL1, SNAPIN, SPI1, STAG3, STAT5A, STIM1, STK25, SYNDIG1, SYT7, TBX1, TFAP4, TGFB1, TGFBR1, THOC3, TIMM10, TIMP2, TNFSF11, TNIP3, TOMM40, TP53, TP53INP2, TP73, TRAF6, TRIB3, TRIOBP, U2AF2, UBE2B, UBE2D3, VDAC3, WASL, YOD1, YWHAG, ZIC2

Column: NIHMS1554664-supplement-Sup_DataSet_4.xlsx-GO_ALS_AB-Unnamed_20
Genes (239): AAMP, ABCG1, ABL1, ACLY, ACO1, ACOX3, ADARB1, ADH7, AKAP9, AKT1, ALAS1, AMDHD2, AOPEP, AP3B2, APH1A, ARF6, ARHGEF5, ARHGEF7, ARPP19, ASTN2, ATP2B4, ATXN3, AXL, BAZ2A, BCL2, BMP4, BRCA2, BUD31, C2CD2L, CALCOCO1, CAMK2A, CAMK2G, CAMSAP1, CASP8, CAV1, CD200, CD36, CDC23, CEP295NL, CHADL, CHGA, CLK1, CNN2, COG3, COL2A1, COMT, CORO1A, CSRNP1, CTNNA2, CYBA, DAP, DBF4B, DDHD2, DFFA, DIMT1, DKKL1, DLG1, DLX2, DNAJC3, DNM1, DNM2, DTNBP1, EDEM1, EDN1, EGR2, ELAVL1, ELP1, EP300, ERCC8, ESR1, ESS2, ESYT3, FAH, FBXW11, FBXW7, FGF9, FOXF1, FOXO3, GABRR2, GDPD3, GLS2, GNPNAT1, GOLPH3, GPAM, GPD1L, GPI, GRAP, HAVCR2, HDHD5, HES1, HMOX1, HNRNPA2B1, HOMER2, HSP90AB1, IFIT1, IFT20, IGFALS, IRF4, IRS1, JADE2, JUNB, KCNH4, KCNIP3, KCNK2, KCNK6, KCNN2, KIF3A, KPNA5, KPNB1, KRAS, LBP, LCAT, LMO2, LMOD2, LYZL4, MAL2, MAP2K6, MED1, MEF2C, MICAL2, MIER2, MLH3, MOBP, MSX2, MT3, MTG1, MTR, MX1, MYH3, NAA25, NCF2, NFAT5, NIBAN2, NR1H4, NTN1, NUCKS1, NUP160, NUP205, NVL, OAS1, OGN, OPTN, ORMDL2, OXT, PAK4, PARP2, PEPD, PERP, PFKM, PHLDB2, PICK1, PIGS, PIK3R1, PKD2L2, PLA2G2D, PLAAT2, PLXNA4, PMP22, PNKD, PNPLA3, POLR3F, POM121L12, POR, POU1F1, PPARGC1A, PREX2, PTPRN, PTPRS, RAB3A, RAD51B, RALB, RARRES2, RCN1, RCOR1, RELA, REST, RNF141, ROCK1, RPL18A, RPS15, RSPO3, RTN4R, RXYLT1, SCARB1, SEC23A, SEC61G, SERPINE1, SH3GL3, SH3GLB1, SI, SIRT1, SLC22A11, SLC22A8, SLC22A9, SLC26A2, SLC4A9, SLC6A11, SLIT2, SMAD3, SOAT1, SOCS3, SP100, SPAG4, SPAG5, SPPL2A, SPRR3, SREBF1, SRF, SULT1E1, TACR1, TAOK2, TCOF1, TELO2, TEX12, TGFBR1, TMEM33, TNFAIP2, TNIP3, TNRC6C, TOMM20, TP53, TP53BP1, TRAP1, TRIM71, TRIM72, TRMT112, TSPO, TTK, UBR2, UFL1, UGT8, VTI1A, WNT7A, XPR1, ZC3H11A, ZDHHC2, ZFYVE27, ZNF423, ZRANB3
